Paper: PMC5814192
Source: Rummagene, which extracts columns of genes from supplementary tables. Genes are given as human symbols even where the study used another organism, and not in the table's order.

Column: oncotarget-09-6028-s003.xlsx-Selected_Features-Unnamed_2
Caption: DNA islands in both malignant (primary breast LBC and metastatic LN) and placental tissues (**Supplementary Table 2**)
Genes (224): NFIC NXN MPRIP PRDM15 CLBA1 SMARCA4 HERC2 ZFPM1 BRSK2 OBSCN GPR39 AKAP13 TBCD IRGQ EIPR1 MRPL23 CSTB TSNARE1 TSC2 PCGF3 LMF1 DGKQ SAFB2 CACNA1H NHSL1 NTM CARNMT1 MAP3K10 C1orf115 PRRC2A CABP7 FGR MAD1L1 TESMIN MBTPS2 INPP5A CHID1 FOXI1 RB1 KCNH2 SLC12A7 CCDC88B NFATC1 ADAMTS17 RPH3AL DCLK2 BAIAP3 WDR81 COL9A3 HOXB3 GRB10 MBD3 RHOC MEIS3 ATP11A SMCO3 WDR37 PABPN1L CRB2 TBC1D22A SLC6A18 SLC4A11 LFNG PLCH2 TNN STXBP2 LRRC14B RHBDF2 CSPG4 SUMO4 CROCC HCFC1 ITPR3 C1orf159 COLGALT1 ERICH1 YY2 POM121C SLC9A3 CTDP1 CTAG2 HELZ2 NEK6 GNPTG FBRSL1 SETBP1 MED16 ARHGEF10 ABCA2 ADGRL3 APCDD1L TRIM47 PRELID3A NOC4L WIZ GET4 TMEM161A NMRK2 ZNF646 ZNF444 PDZD4 TFR2 TNXB TTC7B DCAKD RAI1 EXD3 SHANK2 CEL EMC10 BIN1 SLC19A1 TOLLIP FBXO10 AMOTL2 FOXK2 NANOS3 NCOR2 CACNA1A SNTG2 PLXNB2 MYT1L MIER2 LMTK1 RTRAF SYNE3 ADARB2 DLGAP3 GALNT9 CRB1 RRAD CUL4A TRAPPC9 SLC38A10 JPH3 CCNP CNN2 GML FAM120B ACOX3 KCNQ2 CHLSN NEU4 PKD1 CBFA2T2 TAF4 KIF26A NOTCH1 STK3 CABLES2 RFX2 SCAMP4 CELF4 ZCCHC24 DLGAP2 AXIN1 OCA2 ESRRB CEP170B CHFR ANKRD24 TSPY4 NOTCH3 WDR90 LPCAT1 PLAGL1 CFAP74 SLC29A4 VSIG10L RASA3 LRPAP1 PIP5K1C MTCL1 MTG1 FGF2 KCNT1 RBSN CRYAA ARHGEF16 ZNF213 PRDM16 DBN1 CDK2AP1 NYAP1 PTPRN2 KCNC1 MAP7D1 SPG7 PLEKHM2 OSBPL5 PTBP1 CLASRP NFATC2 KIAA1614 PTDSS2 GRAMD4 LAMA5 CRELD2 LRP3 PCNT OR13J1 TIPE1 ACSF3 CAMTA1 NCLN PRR12 KNDC1 CASZ1 TMEM219 PALM TNRC18 TAOK2 SERPINF2 SLC9D1 CBFA2T3 ZNF862 ENTPD8 TTYH3 JARID2 KRTAP6-1 CTCFL CPNE7 SNED1 TEX29
